Paper: PMC12302196
Source: Rummagene, which extracts columns of genes from supplementary tables. Genes are given as human symbols even where the study used another organism, and not in the table's order.

Column: main.nxml-Table_2-Gene_group
Genes (11): MYBPC3, TNNT2, MRAS, TNNI3, TTN, TPM1, SOS1, LZTR1, PTPN11, BRAF, VCL
